Paper: PMC8109836 (part 2 of 3)
Source: Rummagene, which extracts columns of genes from supplementary tables. Genes are given as human symbols even where the study used another organism, and not in the table's order.

Column: ppat.1009567.s010.xlsx-deseq2_ATRX_UP-GeneName
Caption: (Fig 3B). No known HSV restriction factors were relatively down regulated in ATRX-KO cells (**S1 Table**)  Differential expression analysis of sense transcripts. Reads were mapped to a human (hg38) + HSV genome and read counts for each gene was calculated using STAR.ComBat was used to correct for batch effect and DESeq2 was used to normalize counts and calculate differential expression for reads that map to the sense strand. Genes with an adjusted p value < 0.05 and a fold change > 2 or < -2 are reported. ATRX_UP: Genes upregulated in ATRX KO cells infected with HSV 7134 at 8 hpi compared to uninfected ATRX KO cells. ATRX_DOWN: Genes downregulated in ATRX KO infected with HSV 7134 at 8 hpi cells compared to uninfected ATRX KO cells. CTRL_UP: Genes upregulated in Control cells infected with HSV 7134 at 8 hpi compared to uninfected Control cells. CTRL_DOWN: Genes downregulated in Control cells infected with HSV 7134 at 8 hpi compared to uninfected Control cells. inf_UP: Genes upregulated in ATRX KO cells infected with HSV 7134 at 8 hpi compared to Control cells infected with HSV 7134 at 8 hpi. inf_DOWN: Genes downregulated in ATRX KO cells infected with HSV 7134 at 8 hpi compared to Control cells infected with HSV 7134 at 8 hpi. No genes met the p value and fold change cutoff, so this list is not reported. uninf_UP: Genes upregulated in uninfected ATRX KO cells compared to uninfected Control cells. uninf_DOWN: Genes downregulated in uninfected ATRX KO cells compared to uninfected Control cells.(XLSX)  Click here for additional data file
Genes (1841): A4GNT, AAR2, ABCA1, ABCB1, ABCC11, ABCC2, ABCC5, ABCF3, ABHD17B, ABHD5, ABTB2, ACBD5, ACER2, ACIN1, ACOT12, ACOX1, ACTA1, ACTL10, ACTL7B, ACVR1C, ACVR2A, ADAM17, ADAM32, ADAMTS1, ADAMTS9, ADAT2, ADAT3, ADCY10, ADGRB1, ADGRE2, ADIPOQ, ADM, ADM5, ADSS1, AFF1, AFG2A, AFG2B, AGAP6, AGBL2, AGBL3, AGER, AGO2, AGO3, AHCYL2, AJM1, AKAP1, AKAP13, AKAP17A, AKAP8, AKAP8L, ALAS1, ALDH8A1, ALKBH5, AMBRA1, AMD1, AMH, AMMECR1L, AMPD1, AMY2B, ANGPTL4, ANKAR, ANKDD1A, ANKDD1B, ANKLE1, ANKRD12, ANKRD17, ANKRD36, ANKRD36B, ANKRD36C, ANKRD44, ANKRD54, ANXA2R, AOC2, AOC3, AP1S3, APC, APC2, APOA1, AQP3, ARC, ARHGAP11B, ARHGAP26, ARHGAP32, ARHGAP42, ARHGEF3, ARHGEF33, ARID1A, ARID1B, ARID2, ARID4A, ARID4B, ARIH1, ARK2N, ARL4C, ARL5B, ARL9, ARMC5, ARMC8, ARMCX4, ARRDC2, ARRDC3, ASB7, ASGR1, ASH1L, ASL, ASMTL, ASXL2, ATAD2B, ATAD3B, ATAD3C, ATAT1, ATF3, ATF7IP, ATF7IP2, ATG14, ATG16L1, ATL1, ATOSA, ATP1B2, ATP2A1, ATP5F1E, ATP6V0A1, ATP9B, ATPAF2, ATXN1, ATXN3, ATXN7, ATXN7L1, ATXN7L2, AURKC, AVPI1, AXDND1, AXIN2, AZU1, B3GNT6, BAAT, BAG1, BAG4, BAIAP2L1, BAMBI, BARHL2, BAZ1A, BAZ2A, BAZ2B, BBC3, BBX, BCAP29, BCL11A, BCL2L11, BCL2L12, BCL2L15, BCL6, BCL9, BCO2, BCOR, BCORL1, BDP1, BEND3, BEST2, BICD2, BMF, BMP3, BNC2, BOD1L1, BPIFA2, BRD10, BRD2, BRD4, BRF1, BRPF1, BRWD1, BRWD3, BSCL2, BTBD7, BTG2, BTN1A1, BTRC, BUD13, BYSL, C10orf95, C11orf68, C11orf96, C18orf32, C1QTNF12, C1QTNF3, C1orf116, C1orf162, C1orf226, C1orf50, C2CD2L, C2orf66, C3orf62, C8G, C9, C9orf152, CAB39L, CABLES1, CABP5, CACHD1, CACNB4, CAPNS2, CASP10, CASP2, CASP7, CAVIN4, CBARP, CBL, CBLB, CBX4, CCDC116, CCDC12, CCDC125, CCDC13, CCDC150, CCDC157, CCDC169, CCDC17, CCDC174, CCDC186, CCDC28B, CCDC62, CCDC7, CCDC85B, CCDC88B, CCDC9, CCDC93, CCNE2, CCNJ, CCNK, CCNL1, CCNL2, CCNP, CCNT1, CCNT2, CCR6, CD200R1, CD226, CD2AP, CDC14A, CDC23, CDC25A, CDC37L1, CDC40, CDC42EP2, CDC42EP4, CDK11A, CDK11B, CDK13, CDK5R1, CDK6, CDK8, CDKAL1, CDKL4, CDKN1A, CDKN1C, CDKN2AIP, CDO1, CEBPZ, CELF1, CEP164, CEP68, CEP76, CEP83, CEP85L, CERT1, CETP, CFAP299, CFP, CHD2, CHD4, CHD6, CHD8, CHFR, CHGA, CHKA, CHRM3, CIART, CIPC, CKB, CLASP1, CLASRP, CLCN2, CLCN5, CLDN6, CLDND2, CLEC4A, CLK1, CLK2, CLK3, CLK4, CMYA5, CNKSR1, CNKSR3, CNNM1, CNNM2, CNNM3, CNNM4, CNOT2, CNOT4, CNR1, CNTFR, COG3, COL11A2, COL19A1, COL2A1, COLEC11, COMP, COQ10A, COX10, CPEB2, CPEB3, CPEB4, CPHXL, CPO, CPSF6, CPSF7, CRACR2B, CRAMP1, CRCP, CREB5, CREBBP, CREBRF, CRIP1, CRISPLD2, CRKL, CRTAM, CRY1, CRY2, CSAD, CSKMT, CSNK1G1, CSPP1, CSRNP1, CSRNP3, CT47B1, CTDP1, CTDSPL2, CTH, CTR9, CWC25, CX3CL1, CXCL10, CXXC1, CXXC5, CYB5D2, CYP27C1, CYP2C18, CYP2C19, CYTH1, DAAM1, DACT3, DAGLB, DBR1, DCAF12, DCAF4, DCAF4L1, DCAF5, DCLRE1C, DCP1A, DCP2, DCUN1D2, DCUN1D3, DCUN1D4, DDN, DDX11, DDX3X, DDX5, DDX51, DDX55, DEDD2, DENND1B, DENND2C, DEPDC5, DGAT1, DGCR8, DGKE, DGKH, DHH, DHRS11, DHX33, DHX35, DHX38, DHX8, DIO3, DIP2B, DIPK2A, DIS3, DISP1, DLG2, DLL1, DLX1, DLX2, DLX3, DNAAF9, DNAH12, DNAH5, DNAI7, DNAJA1, DNAJC27, DNAJC6, DNAL1, DNM3, DOCK3, DOCK4, DPF2, DPF3, DRC1, DRD4, DSTYK, DTL, DUSP16, DUSP2, DUSP4, DUSP5, DUSP6, DYNLL2, DYRK1A, DYRK1B, DZANK1, EAF1, EBF1, EBF2, EBF3, EDRF1, EEIG1, EEPD1, EFCAB12, EFCAB8, EFNA1, EFNA2, EFNA5, EFNB1, EFR3B, EGLN2, EGR3, EIF2AK3, EIF4A2, EIF4A3, EIF4ENIF1, ELF1, ELF3, ELL, ELOA, ENO3, ENOSF1, ENTPD7, EP300, EPB41L5, EPC1, EPC2, EPHA2, EPHA4, EPHB3, EPM2AIP1, EPS15L1, EREG, ERF, ERN1, ERO1B, ERRFI1, ESAM, ESS2, ETV2, ETV3, EVPL, EVPLL, EYA3, EZH1, EZH2, FAAH, FAM117B, FAM124A, FAM133B, FAM180B, FAM193A, FAM222A, FAM222B, FAM229A, FAM234B, FAM241A, FAM43A, FAM53C, FAM76A, FAM76B, FAM89B, FAM90A1, FANCA, FARP2, FBLL1, FBP2, FBXL20, FBXO10, FBXO21, FBXO22, FBXO31, FBXO32, FBXO42, FBXO46, FBXW10B, FBXW7, FCER1G, FCHO2, FER, FGD6, FGF11, FGF18, FGF8, FGFR3, FHDC1, FHIP1A, FIGN, FKBP15, FKBP5, FLACC1, FLCN, FLNB, FLVCR1, FNDC7, FNIP1, FOS, FOSB, FOXA1, FOXC2, FOXD4, FOXD4L1, FOXF1, FOXF2, FOXJ3, FOXN2, FOXO3, FOXO3B, FOXO6, FOXP2, FRAT2, FRG2C, FRS2, FSCN2, FSD1L, FSIP1, FSIP2, FUS, FZD8, GAB1, GABPB1, GABRE, GABRR2, GADD45A, GADD45B, GADD45G, GAL3ST1, GAN, GAPVD1, GAREM1, GARIN4, GAS1, GATA2, GATAD2B, GATC, GCM1, GCNA, GDAP2, GDF15, GDF9, GDNF, GFI1, GFRA3, GGA2, GIGYF2, GIPR, GLI3, GLIS2, GLUL, GLYAT, GLYATL2, GLYR1, GNA13, GNAL, GNB1L, GNL1, GNRH1, GNRH2, GOLGA6L10, GOLGA6L4, GOLGA6L9, GOLGA8R, GON4L, GPATCH2, GPATCH3, GPATCH8, GPBAR1, GPBP1L1, GPHN, GPHRB, GPN2, GPR158, GPR25, GPR3, GPR50, GPR63, GPR75, GPR83, GPR88, GRHL1, GRIN2C, GRK7, GRPEL2, GSK3A, GTF2B, GTF2F1, GTPBP1, GTPBP4, GUCA1B, GUCA2A, H1-10, H2AC17, H2AC20, H2AC25, H2AC8, H2AX, H2BC17, H2BC18, H2BC21, H2BC8, H2BC9, H3C10, H3C13, H3C3, H4C3, HAND2, HAP1, HAPSTR1, HAS1, HAS3, HAUS3, HAUS8, HBEGF, HCST, HDX, HECTD2, HECW2, HELZ, HES4, HES6, HES7, HEXIM1, HGD, HHEX, HIC2, HINFP, HIRA, HK2, HLA-DOB, HMBOX1, HMGCR, HNRNPAB, HNRNPH1, HOOK3, HOXA10, HOXA11, HOXA13, HOXA2, HOXA3, HOXA4, HOXA5, HOXA6, HOXA9, HOXB5, HOXB6, HOXC5, HOXC8, HOXC9, HOXD11, HOXD13, HOXD4, HOXD9, HPX, HSD17B3, HSD17B8, HSPA1A, HSPA1B, HSPA2, HYCC2, IBA57, ICAM4, ICAM5, ID2, ID4, IDI1, IDI2, IER2, IER3, IER5, IER5L, IFFO2, IFRD1, IHH, IKZF2, IKZF5, IL12A, IL17C, IL18BP, IL1RAP, IL20RB, IMPG2, INA, INAFM1, ING1, INO80D, INPP5B, INSIG1, INSR, INTS6L, IP6K2, IPCEF1, IPMK, IQCN, IRAK2, IRF1, IRF4, IRF7, IRF8, IRGQ, IRS2, IRX1, IRX2, IRX5, ISG15, ISL1, ISL2, IST1, ISY1, ISYNA1, ITGAM, ITPKB, ITPRIP, ITSN2, IZUMO4, JADE3, JAG1, JAK3, JARID2, JMJD6, JMY, JUNB, KANSL1, KANSL2, KAT6A, KBTBD8, KCNE5, KCNH1, KCNH3, KCNIP2, KCNQ2, KCTD6, KCTD7, KDM2A, KDM3A, KDM5B, KDM6A, KDM6B, KDM7A, KHDC1, KHDC4, KIAA0232, KIAA0319, KIAA0408, KIAA0825, KIF16B, KIF1B, KIF21A, KIF5A, KIN, KLF12, KLF16, KLF4, KLF5, KLHDC4, KLHL11, KLHL15, KLHL18, KLHL21, KLHL26, KLHL28, KLHL3, KLRD1, KMT2B, KMT2C, KMT2E, KMT5B, KPNA5, KPNA6, KRT16, KRT5, KSR1, L2HGDH, L3MBTL3, LAG3, LAMP5, LAT, LAT2, LBH, LCOR, LEF1, LEMD3, LENG8, LFNG, LHX4, LHX5, LIF, LIME1, LIN9, LINS1, LMBR1L, LMTK2, LOC728743, LPCAT2, LRATD1, LRCH1, LRCH4, LRIT3, LRP6, LRRC1, LRRC37A, LRRC37A2, LRRC37A3, LRRC37B, LRRC39, LRRC57, LRRC69, LRRC8E, LSMEM1, LTA, LTB4R2, LUC7L, LUC7L2, LVRN, LY6G5B, LY6G6C, LYG1, MAB21L3, MADD, MAFA, MAFB, MAFF, MAML1, MAP1B, MAP3K1, MAP3K21, MAP3K3, MAP3K8, MAPK8IP1, MAPK8IP3, MARCHF3, MARCHF6, MARCKSL1, MARK3, MAT2A, MATCAP2, MATN1, MATN4, MAX, MBTD1, MCC, MCM10, MCPH1, MDM2, MDM4, MDN1, MED17, MED26, MED28, MED9, MEGF9, MEST, MEX3A, MEX3B, MEX3C, MFSD2A, MFSD2B, MIA2, MICA, MICAL3, MICB, MICU3, MIDEAS, MIDN, MIER1, MIER3, MISO1, MISP3, MKLN1, MKNK2, MKRN2, MKRN3, MLLT10, MN1, MNMIP1, MORC3, MORC4, MOSMO, MPIG6B, MPP3, MPPED1, MROH6, MRPS2, MRTFA, MSANTD2, MSH4, MST1, MSX1, MTA2, MTF1, MTF2, MTMR3, MTMR9, MTPAP, MUC2, MUC20, MUC3A, MUC5AC, MUC5B, MUC6, MXD1, MYH11, MYH3, MYH6, MYH7B, MYLIP, MYLK2, MYLK3, MYO18A, MYO18B, MYO1A, MYO1G, MYO5C, MYSM1, N4BP2L1, NAA16, NAA25, NAF1, NAIP, NANOS1, NAPRT, NARF, NASP, NBPF10, NBPF11, NBPF12, NBPF14, NBPF19, NBPF20, NBPF26, NCBP2AS2, NCBP3, NCKAP5L, NCOA2, NCOA3, NDRG1, NDUFAF5, NDUFAF7, NECTIN1, NECTIN4, NEFH, NEFM, NEK10, NELFA, NET1, NEURL4, NF2, NFAT5, NFATC2, NFIA, NFKBIA, NFKBIZ, NFRKB, NFXL1, NFYA, NGFR, NHEJ1, NHLH1, NIM1K, NINL, NKRF, NKTR, NKX3-2, NLRP14, NMD3, NOLC1, NOM1, NOP14, NOP16, NOP2, NOP53, NOP56, NOPCHAP1, NOS1AP, NOTCH2NLC, NPC1L1, NPFF, NPIPB11, NPIPB12, NPIPB3, NPIPB5, NPIPB6, NPTX2, NR2F1, NR4A2, NR4A3, NR6A1, NRARP, NRDE2, NRIP1, NRN1L, NSUN2, NSUN4, NT5C3A, NT5DC3, NUAK1, NUAK2, NUDT11, NUDT17, NUDT4, NUFIP1, NUFIP2, NUP160, NUP210L, NVL, NXF1, ODC1, OGA, OIT3, OMP, OR2B6, ORC1, OSBPL6, OSBPL7, OSGIN1, OSR1, OSR2, OTUD3, OTUD4, OTUD5, OTUD6B, OTULIN, OTX1, OVGP1, PABPC1, PABPC4, PABPN1, PANK2, PAPOLG, PARD3B, PARP8, PAX3, PAXBP1, PCCA, PCDH8, PCDHGA12, PCGF1, PCGF6, PCNA, PCNT, PCSK5, PDCD11, PDGFA, PDPK1, PDSS1, PDZD8, PDZK1, PEG10, PEG3, PELI1, PELI2, PER1, PER2, PFKFB3, PFKFB4, PGAP1, PGD, PGF, PGGT1B, PHACTR1, PHACTR4, PHAF1, PHC3, PHF12, PHF21B, PHF8, PHIP, PHKG1, PHLDA2, PHLPP1, PHRF1, PHYHIP, PI4K2A, PIAS1, PIAS2, PIK3C2B, PIK3R3, PIM2, PIM3, PISD, PITHD1, PITPNC1, PITX2, PIWIL2, PIWIL4, PLAAT2, PLAG1, PLCD4, PLEKHH1, PLEKHM3, PLEKHO2, PLK2, PLK3, PLPPR3, PMAIP1, PMS2, PNLDC1, PNP, PNPLA2, PNPLA3, POLE, POLG2, POLH, POLR1C, POLR2A, POLR2F, POLR3A, POLR3B, POLR3D, POM121, POM121C, POMK, POMT2, POU2F1, POU3F1, POU3F2, POU4F1, POU4F3, PPAT, PPIF, PPM1D, PPM1L, PPP1R12B, PPP1R13B, PPP1R15A, PPP1R2, PPP1R36, PPP4R3A, PPRC1, PPT2, PPTC7, PRCC, PRDM1, PRDM2, PRKAB2, PRKCE, PRKCG, PRMT2IP, PROCA1, PROX1, PRP4K, PRPF38A, PRPF38B, PRPF39, PRPF40A, PRPH, PRR18, PRR35, PRRG2, PRRG3, PRTG, PRX, PSPC1, PSPN, PTBP2, PTCH1, PTCH2, PTMA, PTPN6, PTPRG, PWWP2A, PXDNL, PYGM, PYROXD1, QTRT2, RAB11FIP1, RAB2B, RAB30, RAB33B, RAB40AL, RAB8B, RAD54L2, RANBP10, RAP2A, RAPGEF5, RAPGEF6, RAPSN, RASA2, RASAL2, RASD1, RASEF, RASGEF1B, RASL11A, RASL11B, RASSF5, RBAK, RBBP5, RBBP6, RBM14, RBM15, RBM20, RBM22, RBM25, RBM27, RBM28, RBM33, RBM38, RBM39, RBM44, RBM5, RBM6, RBMS2, RBMS3, RBPJ, RC3H1, RCBTB2, RCC2, RCE1, RCHY1, RCL1, RCOR2, RCOR3, RDH10, RDH13, REL, RELT, RETREG3, REV3L, RFPL4A, RFX3, RFX7, RGL1, RGN, RGS16, RGS2, RHEBL1, RHOB, RHOF, RHOT2, RHPN2, RICTOR, RIOK1, RIOK3, RIPK4, RIPOR2, RIT1, RLF, RMND5A, RNASEH2C, RND1, RNF103, RNF122, RNF144B, RNF150, RNF152, RNF168, RNF169, RNF19B, RNF223, RNF225, RNF227, RNF25, RNF38, RNF39, RNGTT, RNMT, RNPC3, RO60, RP9, RPAP2, RPRD1B, RPRD2, RPS2, RPS6KA1, RRAD, RREB1, RRH, RRN3, RRP12, RS1, RSBN1, RSF1, RSRC2, RSRP1, RTL5, RTN4R, RUBCN, RUFY2, RUFY3, RUNX1T1, S100A14, S1PR1, S1PR3, SACK1C, SACK1E, SAFB, SAFB2, SAP130, SAP30BP, SART3, SATB2, SAXO4, SBNO1, SCAF4, SCAF8, SCAI, SCAND3, SCAPER, SDE2, SDHAF1, SEC24B, SECISBP2, SELPLG, SEMA6A, SEMA6C, SENP5, SENP7, SEPTIN4, SERINC4, SERINC5, SERPINB9, SERPINC1, SERTAD1, SERTAD3, SESN1, SESN2, SESN3, SETBP1, SETD1B, SETD2, SETD5, SFPQ, SFSWAP, SGK1, SGK2, SHPRH, SIK2, SIK3, SIN3A, SINHCAF, SIPA1L2, SIRT1, SIRT7, SIX2, SKI, SKIDA1, SLC10A7, SLC12A2, SLC15A2, SLC16A1, SLC17A7, SLC17A9, SLC19A2, SLC1A3, SLC22A13, SLC23A3, SLC25A25, SLC25A28, SLC25A30, SLC25A44, SLC2A11, SLC2A13, SLC2A3, SLC30A1, SLC30A7, SLC34A2, SLC35G5, SLC39A2, SLC3A2, SLC40A1, SLC43A2, SLC67A2, SLC6A13, SLC6A4, SLC6A8, SLC7A3, SLC7A6OS, SLU7, SMAD7, SMARCD1, SMNDC1, SMPD3, SMURF1, SNAI1, SNAPC4, SNIP1, SNORC, SNRK, SNRNP48, SOCS1, SOCS3, SOCS7, SORBS1, SOWAHC, SOX13, SOX15, SOX18, SOX4, SOX5, SOX6, SOX8, SP6, SPACA6, SPATA13, SPATA2, SPDYA, SPEF1, SPEN, SPI1, SPINDOC, SPIRE1, SPMAP1, SPMAP2L, SPMIP1, SPOCK2, SPRED2, SPSB1, SPTA1, SPTY2D1, SPX, SREK1IP1, SRGAP1, SRRM1, SRRT, SRSF10, SRSF2, SRSF6, SRSF7, SS18L1, STAR, STARD5, STARD9, STK38L, STK4, STPG3, STPG4, STRIP1, STRIP2, STRN3, STX1B, STX3, STX5, SUDS3, SUFU, SUMO4, SUPT6H, SUPV3L1, SURF6, SUSD6, SWT1, SYCP3, SYDE2, SYNJ1, SYP, SYT5, TAC3, TACSTD2, TADA1, TADA2B, TAF1D, TAF3, TAF7L, TAF8, TAL2, TAMALIN, TAOK1, TAOK2, TAPT1, TARS3, TASP1, TBC1D12, TBC1D22B, TBC1D3F, TBC1D8, TBK1, TBKBP1, TBR1, TBX19, TBX3, TBX4, TCAP, TCERG1, TCF4, TCF7L2, TDG, TEC, TEKT2, TENT5A, TENT5B, TENT5C, TEPSIN, TERT, TESK2, TET1, TET2, TET3, TEX14, TEX29, TFCP2L1, TGFB3, THAP3, THEMIS, THOC5, THOC6, THUMPD2, TIAL1, TICRR, TIMD4, TIMM29, TIPARP, TKTL1, TLCD1, TLE1, TLE3, TLK1, TLK2, TLL2, TMC7, TMEM121B, TMEM131L, TMEM169, TMEM183A, TMEM201, TMEM268, TMEM64, TMEM81, TMEM87A, TMEM88, TMOD4, TMPRSS5, TNF, TNFAIP2, TNFRSF10A, TNFRSF10B, TNFRSF10D, TNFSF13B, TNFSF9, TNIK, TNKS, TNRC18, TNRC6A, TNRC6B, TOB1, TOB2, TOP1, TOP3A, TP53, TPH1, TPO, TPRG1, TPRN, TRA2A, TRA2B, TRAF6, TRAPPC11, TREX2, TRIB1, TRIM26, TRIM28, TRIM33, TRIM36, TRIM52, TRIM62, TRIM7, TRIM72, TRMT1, TRPS1, TSC1, TSLIG2, TSPAN13, TSPYL2, TTC21B, TTC33, TTC39B, TTC7A, TUBA4A, TUBB2A, TUBB2B, TUBB4A, TUBB4B, TUFT1, TUT1, TUT7, TWIST1, TXK, TXLNG, TYW1, TYW1B, TYW5, UBAP1, UBAP1L, UBE2S, UBE2V1, UBN1, UBN2, UBOX5, UBR2, UBR4, UBTF, UBXN7, UCN, UCN2, UCP3, UGDH, UIMC1, ULBP1, ULBP3, UQCC5, URB1, URB2, USF1, USF3, USH2A, USP15, USP24, USP36, USP37, USP38, USP42, USP45, USP49, USP50, USPL1, UTP4, UTY, UVRAG, VAMP1, VAMP2, VARS2, VAV2, VCPKMT, VEGFA, VGF, VPS37D, VWA3A, VWDE, WASF1, WDFY2, WDR37, WDR43, WDR47, WDR74, WFIKKN1, WFIKKN2, WHAMM, WHRN, WIPF2, WNK1, WNT9A, WTAP, WTIP, XAB2, YBX1, YJU2B, YOD1, YRDC, YTHDC1, YY1, YY1AP1, ZBTB11, ZBTB17, ZBTB20, ZBTB34, ZBTB35, ZBTB43, ZBTB49, ZBTB5, ZC3H12A, ZC3H12D, ZC3H8, ZC3HAV1, ZCCHC2, ZCCHC3, ZCCHC8, ZFAND5, ZFHX3, ZFHX4, ZFP1, ZFP30, ZFP36, ZFP36L1, ZFP37, ZFPM2, ZFYVE27, ZHX2, ZKSCAN8, ZMAT3, ZMYM5, ZNF10, ZNF112, ZNF12, ZNF121, ZNF136, ZNF14, ZNF141, ZNF148, ZNF155, ZNF175, ZNF180, ZNF2, ZNF202, ZNF211, ZNF223, ZNF225, ZNF227, ZNF230, ZNF234, ZNF235, ZNF254, ZNF256, ZNF26, ZNF263, ZNF264, ZNF266, ZNF267, ZNF280C, ZNF282, ZNF284, ZNF292, ZNF296, ZNF30, ZNF316, ZNF317, ZNF333, ZNF33B, ZNF35, ZNF350, ZNF354B, ZNF354C, ZNF367, ZNF383, ZNF384, ZNF394, ZNF407, ZNF408, ZNF416, ZNF418, ZNF420, ZNF426, ZNF430, ZNF431, ZNF432, ZNF433, ZNF44, ZNF441, ZNF442, ZNF451, ZNF460, ZNF461, ZNF462, ZNF468, ZNF473, ZNF48, ZNF483, ZNF484, ZNF487, ZNF490, ZNF493, ZNF496, ZNF503, ZNF510, ZNF512, ZNF529, ZNF543, ZNF547, ZNF557, ZNF560, ZNF563, ZNF565, ZNF566, ZNF568, ZNF57, ZNF570, ZNF571, ZNF574, ZNF578, ZNF580, ZNF581, ZNF587, ZNF595, ZNF597, ZNF613, ZNF614, ZNF615, ZNF622, ZNF625, ZNF626, ZNF627, ZNF628, ZNF649, ZNF654, ZNF678, ZNF682, ZNF695, ZNF699, ZNF708, ZNF713, ZNF714, ZNF717, ZNF721, ZNF724, ZNF728, ZNF736, ZNF738, ZNF777, ZNF778, ZNF789, ZNF790, ZNF791, ZNF8, ZNF804A, ZNF805, ZNF808, ZNF813, ZNF814, ZNF823, ZNF829, ZNF844, ZNF850, ZNF852, ZNF878, ZNF92, ZPR1, ZRSR2, ZSCAN20, ZSCAN5B, ZSWIM1, ZSWIM5, ZSWIM6

Column: ppat.1009567.s010.xlsx-deseq2_ATRX_DOWN-GeneName
Genes (1478): A2M, A4GALT, AARD, ABCD1, ABHD11, ABHD14B, ABI3, ABI3BP, ABRACL, ACAN, ACD, ACOT13, ACP5, ACSM3, ACTA2, ACTG2, ACTN1, ACTR1B, ACTR3, ACYP1, ADAM23, ADAM9, ADAMTSL4, ADCY3, ADD3, ADGRA2, ADGRB2, ADGRG1, ADGRG6, ADGRL4, ADI1, ADIRF, ADISSP, ADORA2B, ADPRH, ADRA1B, AFAP1L1, AGPAT1, AGRN, AGT, AHNAK2, AIF1L, AIG1, AK5, AKR1A1, AKTIP, ALCAM, ALDH3B1, ALG12, ALPL, AMN1, AMZ2, ANAPC13, ANAPC15, ANAPC16, ANGPT1, ANGPTL2, ANKRD1, ANKRD9, ANO10, ANPEP, ANTKMT, ANTXR2, ANXA1, ANXA3, ANXA5, ANXA6, AOX1, AP1S1, AP1S2, AP2A1, AP2S1, AP3D1, AP3S1, AP4S1, APCDD1, APCDD1L, APEH, APOBEC3B, APOBEC3C, APOO, APP, ARHGAP11A, ARHGAP22, ARHGDIB, ARL1, ARL2, ARL4A, ARLN, ARMCX1, ARMCX2, ARMCX5, ARNT2, ARPC1B, ARPC2, ARPC3, ARPC5, ARPIN, ARRDC1, ARSA, ARSJ, ARTN, ARV1, ASB18, ASF1B, ASPH, ATG16L2, ATOH8, ATOX1, ATP2B4, ATP5MC1, ATP5MC3, ATP5MF, ATP5MK, ATP5PD, ATP5PF, ATP6AP2, ATP6V1E2, ATP6V1G1, ATP8B3, ATPSCKMT, ATRAID, ATXN10, AURKA, AXL, B3GALNT1, B3GALT9, B3GLCT, B3GNT9, B4GALNT1, B4GALT2, B4GALT4, B4GAT1, BACE1, BACE2, BAD, BANF1, BAX, BBIP1, BBS2, BCAP31, BCAT1, BCL2L1, BDH1, BDKRB1, BDNF, BEND6, BEX1, BEX3, BGN, BHLHE41, BID, BIRC2, BIRC5, BIVM, BLTP2, BLVRA, BOLA3, BORA, BRD3OS, BST2, BTBD6, BTN3A2, BUB1, C11orf24, C12orf75, C16orf95, C1GALT1C1, C1QTNF1, C1R, C1S, C22orf15, C5, C5orf15, C6orf47, C6orf89, C7orf25, CA9, CABP1, CALD1, CALU, CAMK2N2, CANT1, CAP2, CAPG, CAPN1, CAPN2, CAPZB, CAV1, CAV2, CBX1, CBX7, CCBE1, CCDC124, CCDC167, CCDC18, CCDC71L, CCDC74A, CCDC80, CCDC90B, CCL2, CCM2, CCN5, CCNB1, CCNB3, CCND1, CCNF, CCNI, CCT6A, CD151, CD320, CD59, CD63, CD68, CD82, CD9, CD99, CD99L2, CDA, CDC14B, CDC26, CDC42, CDCA3, CDCP1, CDH13, CDH4, CDH6, CDK1, CDK2AP1, CDK5, CDKN3, CEBPZOS, CEMIP, CENPA, CENPI, CENPM, CENPW, CENPX, CEP55, CERCAM, CES2, CETN2, CETN3, CFB, CFDP1, CFH, CFI, CFL2, CHCHD2, CHID1, CHLSN, CHMP2A, CHMP4A, CHMP6, CHPF2, CHRAC1, CHST4, CIP2A, CISD2, CISD3, CKAP4, CLCA2, CLDN1, CLDN11, CLDN7, CLEC11A, CLEC2B, CLEC3B, CLIC1, CLIC4, CLMB, CLSTN1, CLU, CMC4, CMKLR2, CMTM1, CNDP2, CNIH3, CNN3, CNPY4, CNRIP1, COA3, COL11A1, COL12A1, COL13A1, COL15A1, COL17A1, COL1A2, COL4A2, COL6A2, COL6A3, COL8A1, COL8A2, COMMD2, COMT, COPG2, COPS7A, COPZ2, COQ3, COX14, COX17, COX6B1, COX6C, COX7B, COX7B2, CPED1, CPOX, CPQ, CPSF2, CPTP, CRACD, CRADD, CRAT, CREB3L1, CRELD2, CRYAB, CRYL1, CRYZ, CSF2RA, CSGALNACT1, CSNK1G2, CSPG4, CSRP1, CSTB, CTBP1, CTBS, CTNNBIP1, CTPS2, CTSB, CTSK, CTSL, CTSZ, CUEDC2, CXCL8, CYB561A3, CYB561D2, CYB5A, CYFIP2, CYREN, DAP, DARS1, DARS2, DAZAP2, DBI, DBNDD1, DBNL, DCAKD, DCDC2, DCN, DCTN2, DCTN3, DDIT4L, DEMA1, DEPDC1, DERA, DEXI, DGCR2, DGLUCY, DHCR7, DHFR, DHRS4, DHX32, DKK3, DLGAP5, DMAC1, DMC1, DMKN, DNAJB11, DNAJC10, DNAJC19, DNASE1L1, DNASE2, DOP1B, DPP4, DPP9, DRAM2, DRAP1, DRC9, DRGX, DSEL, DSTN, DTD1, DTD2, DTYMK, DUS4L, DUT, DYNC2I2, DYNLRB1, DYNLT1, ECE1, ECM1, ECSCR, EDIL3, EDNRA, EEF1AKMT2, EEIG2, EFEMP1, EFEMP2, EHBP1L1, EHD3, EI24, EID1, EIF1AY, EIF3K, EIF4E3, EIF4EBP1, EIF4G3, ELFN1, ELFN2, ELK3, EMC4, EMC8, EMG1, EMILIN1, EMILIN2, EML1, ENG, ENSA, EPB41L1, EPB41L4B, EPHB6, ERAP2, ERGIC1, ERGIC2, ERH, ERLIN2, ESD, ESM1, ESYT1, ETFBKMT, ETFRF1, ETV4, EVA1A, EVI2A, EVI2B, EVI5L, EXT2, EXTL1, EXTL2, EXTL3, F2R, F2RL2, FAABTP, FAM107B, FAM110A, FAM114A1, FAM133A, FAM167A, FAM20A, FAM20C, FAM234A, FAM241B, FAM24B, FAM3A, FAM3C, FAM81A, FAR2, FBLIM1, FBLN1, FBLN2, FBLN5, FBLN7, FBXO25, FBXO36, FCGRT, FCRLA, FCRLB, FDPS, FEZ1, FEZ2, FGF1, FGF5, FGFBP1, FGFRL1, FGGY, FH, FHL1, FHL2, FIBCD1, FICD, FILIP1L, FIS1, FKBP10, FKBP14, FKBP1A, FKBP7, FKBP8, FKBP9, FLOT1, FMO3, FN1, FOLR3, FOSL1, FOXL1, FOXM1, FPR1, FPR2, FRG2, FSTL1, FUCA2, FURIN, FUT8, FXYD5, FZD6, FZR1, G0S2, GAA, GALK1, GALNS, GALNT1, GALNT15, GALNT5, GALNT6, GAMT, GAS2L1, GAS2L3, GAS6, GBA1, GBP3, GBX2, GEMIN6, GFUS, GGT5, GHDC, GHITM, GJA5, GLB1L, GLIPR1, GLRX, GLT8D1, GLT8D2, GM2A, GMPPB, GNA12, GNAZ, GNB1, GNB2, GNG11, GNG12, GNG2, GNG4, GNGT2, GOLM1, GOLM2, GPC1, GPC6, GPLD1, GPNMB, GPR153, GPR160, GPR85, GPRASP1, GPRIN1, GPSM2, GPX8, GRIA1, GRK6, GRPR, GSDME, GSS, GSTM1, GSTM4, GSTO1, GSTZ1, GTF2H5, GTF3A, GTSE1, GUCY2C, GYPC, GYS1, H1-0, H6PD, HACD4, HAGH, HAPLN1, HAS2, HAUS1, HAUS4, HDDC2, HDDC3, HEBP2, HEMK1, HEPH, HEXB, HGSNAT, HIF1A, HIGD1A, HINT1, HLA-DMA, HLA-DPA1, HMBS, HMGA1, HMGB1, HMGB3, HMGN1, HMGN2, HMGN4, HMMR, HOMER3, HPF1, HPS3, HRH2, HS3ST3A1, HSBP1, HSD11B1, HSD17B6, HSDL1, HSP90AA1, HSP90B1, HSPE1, HTRA1, ICAM2, ICMT, IDH1, IDH2, IFI35, IFI6, IFIT1, IFITM2, IFT25, IFT27, IFTAP, IGDCC4, IGFBP3, IGFBP4, IGFBP5, IGFBP6, IGSF23, IGSF3, IKBIP, IKBKE, IL13RA1, IL13RA2, IL18, IL24, IL32, IL6ST, IL7R, ILK, IMPDH1, INHBA, INHBB, INHBE, INSIG2, INSYN2B, IRAK1, IRF2BP2, ISOC2, ITGA3, ITGA4, ITGA6, ITGAV, ITGB1, ITGB1BP1, ITGB2, ITGB5, ITGBL1, ITIH3, ITM2B, ITM2C, JAM2, JCAD, JMJD4, JOSD2, JTB, KANK1, KANK2, KATNB1, KCNAB2, KCNG1, KCNS3, KCTD20, KDELR2, KDELR3, KIAA1143, KIAA1549L, KIF14, KIF18A, KIF20A, KIRREL3, KISS1, KLF17, KLHL13, KLHL5, KNSTRN, KRCC1, KREMEN1, KRT10, KRT15, KRT34, KRT7, KRT81, KRTAP1-5, KRTAP2-3, KTN1, L1CAM, LAMA4, LAMB1, LAMB2, LAMB3, LAMC1, LAMC2, LAMTOR1, LAMTOR2, LAMTOR4, LAPTM4B, LCE2A, LCP1, LDHA, LDHB, LDOC1, LEPR, LEPROT, LGALS1, LGALS3BP, LGSN, LHFPL1, LHFPL6, LIMA1, LIMK1, LIPA, LIPE, LOX, LOXL1, LOXL2, LOXL4, LRFN3, LRP1, LRP10, LRRC15, LRRC17, LRRC20, LRRC32, LRRC8D, LRRCC1, LRRN4CL, LSM4, LSM5, LTBP2, LUM, LY6E, LY6K, LZIC, MACF1, MACROD1, MAD2L1, MAD2L2, MAGEA1, MAGEA3, MAGEA6, MAGEC1, MAGEC2, MAGED2, MAGEH1, MAMDC2, MANBAL, MANEA, MAP3K20, MAP3K7CL, MAPK9, MAPKAP1, MARCHF11, MARCHF2, MASP1, MATN2, MAVS, MBNL1, MBNL2, MBNL3, MBOAT7, MCFD2, MCRIP1, MDFIC, MDH1, MEA1, MED16, MEGF8, MELK, MET, METTL21A, METTL23, METTL26, METTL3, METTL4, METTL6, MFAP4, MFAP5, MFF, MFGE8, MFSD6, MGAT4B, MGLL, MGMT, MGST1, MGST3, MICOS10, MIF, MIMS2, MLKL, MMAB, MME, MMP1, MMP14, MMP2, MMP3, MMRN2, MND1, MOB3A, MOCS2, MOK, MORF4L2, MORN2, MPC1, MPC2, MPG, MPP4, MPV17, MPZL2, MRC2, MRFAP1, MRGPRX3, MRGPRX4, MRPL11, MRPL13, MRPL24, MRPL33, MRPL40, MSRB3, MTCH2, MTFR1L, MTMR6, MTX2, MVP, MXRA5, MYEOV, MYL12A, MYL12B, MYL6, MYL9, MYLK, MYO7B, MYORG, MYRF, MYRIP, MZT1, NAGA, NBDY, NCF2, NCLN, NCS1, NDC80, NDUFA1, NDUFA12, NDUFA13, NDUFAF1, NDUFB10, NDUFB3, NDUFB4, NDUFB6, NDUFS5, NDUFS8, NECTIN2, NEDD4L, NEDD8, NEIL2, NELFE, NEURL1B, NFE2L3, NHP2, NIF3L1, NIPA2, NIPAL3, NLN, NLRP10, NME1, NME7, NMNAT2, NMRAL1, NNMT, NRP1, NRP2, NRSN2, NSD2, NT5E, NTM, NTN4, NTNG1, NTNG2, NTRK2, NUBP1, NUCB1, NUCB2, NUCKS1, NUDCD2, NUDT1, NUDT2, NUDT7, NUP37, NXT2, OAF, OAS1, OAZ2, OCIAD2, OGFOD3, OGFRL1, OLFML1, OLFML2B, OPN3, OR51B4, ORAI2, ORMDL2, OST4, OTULINL, OXTR, P2RX7, P3H2, P4HA1, P4HA2, PAFAH1B1, PAGE1, PAICS, PAK3, PAM, PAQR5, PARK7, PARPBP, PBK, PCBD1, PCDHB10, PCDHB12, PCDHB13, PCDHB14, PCDHB16, PCDHB8, PCDHGA10, PCDHGA11, PCDHGA2, PCDHGA3, PCDHGA4, PCDHGA9, PCDHGB7, PCDHGC3, PCK2, PCLAF, PCNP, PCOLCE, PCOLCE2, PCSK9, PCYT2, PDAP1, PDCD1LG2, PDCD5, PDE1B, PDE6D, PDGFC, PDIA3, PDIA4, PDIA6, PDLIM2, PDZD11, PEA15, PEF1, PEMT, PEPD, PEX10, PEX2, PFDN6, PFN1, PFN2, PGAM1, PGM1, PHB1, PHF7, PI4K2B, PIGBOS1, PIGC, PIGF, PIGK, PIGN, PIGW, PIGX, PIGZ, PIK3CD, PIK3CG, PIK3R2, PIP4K2B, PJA1, PKIA, PKM, PKMYT1, PKN1, PLA2G12A, PLAAT3, PLAT, PLD3, PLGRKT, PLIN3, PLK1, PLOD1, PLP1, PLP2, PLPP3, PLS3, PMVK, PNMA1, PNMA2, POC1B, PODXL, POGLUT3, POLR2J, POMGNT1, POMP, POP5, PPIB, PPIP5K2, PPM1M, PPP1R13L, PPP1R26, PRADC1, PRDX2, PRDX3, PRDX4, PRDX5, PRELP, PRKACA, PRKAR1B, PROCR, PRR11, PRR13, PRSS23, PRTFDC1, PRUNE2, PSAT1, PSENEN, PSG1, PSG2, PSG4, PSG5, PSG9, PSMA4, PSMB1, PSMB5, PSMD10, PSPH, PSRC1, PTGES3, PTGES3L, PTGIR, PTGR1, PTGS2, PTN, PTP4A2, PTPRB, PTPRF, PTPRN2, PTTG1, PTX3, PYCR1, PYGL, RAB11A, RAB1B, RAB27A, RAB29, RAB9B, RABAC1, RAC2, RAET1E, RALB, RANBP1, RANGAP1, RANGRF, RAPGEF3, RASD2, RBBP7, RBIS, RCAN3, RCCD1, RCN3, RCSD1, REEP5, REN, RFX8, RGS4, RHBDF2, RHNO1, RHOA, RNASE4, RNASEH2A, RNASET2, RNF157, RNF182, RNF26, RNH1, ROMO1, RPA2, RPA3, RPL26L1, RPL36AL, RPL39L, RPUSD1, RRAGA, RTL3, RTL8B, RTL8C, RTN4, RUMY1, RUMY2, RUMY3, RUVBL1, RUVBL2, RXYLT1, S100A10, S100A11, S100A13, S100A16, SAA1, SAP30, SAPCD2, SBSN, SCARA3, SCARB2, SCD, SCD5, SCN11A, SCN4B, SCOC, SCP2, SCRN1, SCRN3, SDC1, SDC2, SDC3, SDHAF3, SDHC, SEC11C, SEC13, SEC23A, SEC61G, SECTM1, SEL1L3, SELENON, SEMA3A, SEMA3C, SEMA4F, SEMA5A, SEMA6B, SEPTIN10, SEPTIN2, SEPTIN3, SEPTIN7, SEPTIN9, SERF2, SERINC3, SERPINB2, SERPINB6, SERPINB7, SERPINB8, SERPINE1, SERPINF1, SERPING1, SERPINH1, SERTAD4, SEZ6L2, SFRP1, SGCE, SGSH, SH2D1A, SH2D1B, SH2D4A, SH2D5, SH3BGRL, SH3KBP1, SH3RF2, SH3TC2, SHISA3, SHKBP1, SIGIRR, SIGLEC15, SIL1, SIRPB1, SKA2, SLC16A2, SLC16A3, SLC19A1, SLC25A23, SLC25A39, SLC25A43, SLC25A5, SLC26A2, SLC29A1, SLC2A4RG, SLC33A1, SLC33A2, SLC37A4, SLC38A10, SLC39A8, SLC41A3, SLC44A1, SLC44A2, SLC45A4, SLC52A3, SLC6A17, SLC6A9, SLC9D1, SLCO4A1, SLIT3, SMAD6, SMAGP, SMC1A, SMC2, SMCO4, SMIM15, SMIM19, SMIM3, SMIM30, SMIM7, SMPD1, SMS, SNCAIP, SNCG, SNED1, SNF8, SNRPD1, SNRPD2, SNRPE, SNRPF, SNRPG, SNU13, SNX17, SNX19, SNX3, SORBS3, SPA17, SPAG16, SPARC, SPATC1L, SPATS2L, SPC25, SPCS1, SPCS3, SPG21, SPINT2, SPN, SPOCD1, SPOCK1, SPRYD7, SPTB, SPTLC3, SRGN, SRI, SRP9, SRPX, SRR, SSBP1, SSNA1, SSPN, SSR1, SSR2, SSR3, SSR4, SSU72, SSX1, SSX2IP, STAMBPL1, STARD10, STC1, STEAP1, STEAP1B, STEAP3, STING1, STK16, STMN1, STMP1, STN1, STRADB, STRAP, STRBP, STS, STX8, SUB1, SULF1, SUMF1, SUMO2, SUMO3, SUN2, SUSD2, SUSD4, SV2A, SVBP, SVIP, SWI5, SYNPO2L, TADA3, TAF7, TAF9, TAGLN, TALDO1, TAPBPL, TBC1D1, TBC1D16, TBC1D5, TBC1D9B, TBCA, TCAF2, TCAIM, TCEAL3, TCEAL7, TCEAL8, TCEAL9, TCF19, TCN2, TCTN1, TECR, TEK, TENM3, TESMIN, TFDP1, TGOLN2, THBS2, THOC7, THY1, THYN1, TIE1, TIGD2, TIMM10, TIMM21, TIMMDC1, TIMP1, TIMP2, TIMP3, TIMP4, TINAGL1, TINF2, TIPE1, TK1, TLCD4, TLE5, TLN1, TLR4, TM4SF1, TM4SF4, TMA7, TMBIM4, TMBIM6, TMC5, TMEM106C, TMEM109, TMEM115, TMEM120A, TMEM127, TMEM132A, TMEM141, TMEM14A, TMEM14B, TMEM14C, TMEM158, TMEM168, TMEM184B, TMEM185B, TMEM200A, TMEM203, TMEM204, TMEM205, TMEM219, TMEM258, TMEM267, TMEM35A, TMEM45A, TMEM54, TMEM69, TMEM71, TMEM87B, TMSB15A, TMSB4X, TNC, TNFSF12, TNNT1, TOMM34, TOMM6, TOR1A, TP53I11, TPCN1, TPD52L1, TPGS2, TPM4, TPMT, TPP1, TRAF3IP3, TRAPPC1, TRAPPC9, TRIB3, TRIM2, TRIM55, TRIOBP, TRIP13, TRIQK, TRMT112, TRMT2B, TRMT61B, TRNP1, TRPT1, TRPV2, TSG101, TSPAN10, TSPAN17, TSPAN18, TSPAN3, TSPAN4, TSPAN5, TSPAN9, TSPO, TST, TTYH3, TUBA3C, TUBB, TUBB6, TUBG1, TWSG1, TXN, TXNDC12, TXNDC17, UBA1, UBAC2, UBE2D2, UBE2E1, UBE2F, UBE2T, UCHL1, UCP2, UMAD1, UNKL, UQCC2, UQCRQ, VAMP5, VANGL1, VAT1L, VBP1, VCAN, VCF2, VCX3A, VDAC3, VEPH1, VLDLR, VMA21, VOPP1, VPS29, VPS4A, VTI1B, VTN, WARS1, WASHC3, WDR1, WDR13, WDR45B, WDR54, WNT5B, XDH, XPNPEP2, XPO7, XPOT, XRCC1, YIPF2, YWHAB, YWHAH, YWHAZ, ZCCHC24, ZCRB1, ZDHHC12, ZDHHC18, ZDHHC5, ZDHHC9, ZER1, ZFP41, ZHX3, ZNF114, ZNF32, ZNF428, ZNF582
